Paper: PMC13276716
Gene lists read by software from the paper's tables and supplementary files (Rummagene). Names were converted to human gene symbols, whatever the organism studied; row order is not kept.

Column: v1.xml-Table_2-Gene
Genes (7): ATP1A1 ATP2B3 CACNA1D CLCN2 CTNNB1 KCNJ5 SLC30A1
